Gene lists read by software from the paper's tables and supplementary files (Rummagene). Names were converted to human gene symbols, whatever the organism studied; row order is not kept.

Genes (97): ANLN, ANP32E, ATAD2, AURKA, AURKB, BIRC5, BLM, BRIP1, BUB1, CASP8AP2, CBX5, CCNB2, CCNE2, CDC20, CDC25C, CDC45, CDC6, CDCA2, CDCA3, CDCA7, CDCA8, CDK1, CENPA, CENPE, CENPF, CENPU, CHAF1B, CKAP2, CKAP2L, CKAP5, CKS1B, CKS2, CLSPN, CTCF, DLGAP5, DSCC1, DTL, E2F8, ECT2, EXO1, FEN1, G2E3, GAS2L3, GINS2, GMNN, GTSE1, HELLS, HJURP, HMGB2, HMMR, JPT1, KIF11, KIF20B, KIF23, KIF2C, LBR, MCM2, MCM4, MCM5, MCM6, MKI67, MSH2, NASP, NCAPD2, NDC80, NEK2, NUF2, NUSAP1, PCNA, PIMREG, POLA1, POLD3, PRIM1, PSRC1, RAD51, RAD51AP1, RANGAP1, RFC2, RPA2, RRM1, RRM2, SLBP, SMC4, TACC3, TIPIN, TMPO, TOP2A, TPX2, TTK, TUBB4B, TYMS, UBE2C, UBR7, UHRF1, UNG, USP1, WDR76
Column: ADVS-10-2206852-s003.xlsx-NC_cellcycle_gene_exp-G1_S; ADVS-10-2206852-s003.xlsx-ClassI_cellcycle_gene_exp-G1_S; ADVS-10-2206852-s003.xlsx-ClassII_cellcycle_gene_exp-G1_S; ADVS-10-2206852-s003.xlsx-ClassIII_cellcycle_gene_exp-G1_S; ADVS-10-2206852-s003.xlsx-ClassIV_cellcycle_gene_exp-G1_S
Caption: Supplemental Table 3  Click here for additional data file

Genes (463): ALX1, AR, ARGFX, ARID3A, ASCL1, ASCL2, ATF1, ATF2, ATF3, ATF4, ATF5, ATF6, ATF6B, ATOH7, BACH1, BACH2, BARX1, BATF, BATF3, BBX, BCL3, BCL6, BCLAF1, BDP1, BHLHE40, BRCA1, BRF1, BRF2, CEBPA, CEBPB, CEBPD, CEBPZ, CHD1, CLOCK, CPEB1, CREB1, CREB3, CREB5, CREBL2, CREM, CRX, CTCF, CTCFL, CUX1, DBX2, DDIT3, DLX4, DMRT1, DPRX, E2F1, E2F3, E2F4, E2F6, EBF3, EGR1, EGR2, EGR3, EGR4, EHF, EIF5A2, ELF1, ELF2, ELF3, ELF4, ELK3, EMX1, EMX2, EN1, ENO1, EP300, ERG, ESR1, ESRRA, ESRRB, ESX1, ETS1, ETS2, ETV3, ETV4, ETV5, ETV6, ETV7, EVX1, EZH2, FIGLA, FLI1, FOS, FOSB, FOSL1, FOSL2, FOXA2, FOXB1, FOXC1, FOXD1, FOXD4L6, FOXF1, FOXG1, FOXJ2, FOXK2, FOXL1, FOXN3, FOXO1, FOXO3, FOXO4, FOXO6, FOXP1, FOXP2, FOXQ1, GABPA, GATA1, GATA2, GATA3, GATA4, GATA5, GATA6, GBX1, GCM1, GLI1, GLIS1, GLIS2, GRHL1, GTF2B, GTF2F1, HBP1, HCFC1, HDAC2, HES1, HES4, HES5, HES6, HESX1, HIC1, HINFP, HMGA1, HMGB3, HMGN3, HNF1B, HNF4A, HNF4G, HOXA11, HOXA13, HOXA4, HOXB13, HOXB4, HOXB5, HOXB6, HOXB7, HOXB8, HOXC10, HOXC11, HOXC4, HOXC5, HOXC6, HOXC8, HOXC9, HOXD1, HOXD13, HOXD3, HOXD9, HSF1, HSF2, HSPA1L, IKZF1, IRF1, IRF2, IRF3, IRF4, IRF5, IRF7, IRF8, IRF9, IRX3, ISL1, ISL2, JDP2, JUN, JUNB, JUND, KAT2A, KDM5A, KDM5B, KLF1, KLF10, KLF11, KLF12, KLF13, KLF15, KLF17, KLF2, KLF3, KLF4, KLF6, KLF8, KLF9, LHX1, LHX2, LHX4, LHX6, LHX8, LHX9, LMX1A, MAFB, MAFG, MAZ, MBD4, MECOM, MECP2, MEF2A, MEF2C, MEF2D, MEIS1, MEIS3, MIXL1, MLX, MLXIP, MNT, MSC, MSX1, MSX2, MXI1, MYBL1, MYC, MYLK, MYOD1, MZF1, NANOG, NELFE, NEUROD1, NEUROD2, NEUROG1, NFE2, NFE2L2, NFIA, NFIB, NFIC, NFIL3, NFIX, NFKB1, NFKB2, NFYA, NFYB, NFYC, NKX1-1, NKX2-5, NKX3-1, NKX6-2, NR1H4, NR1I2, NR2C1, NR2C2, NR2F6, NR3C1, NR5A1, ONECUT2, OTP, OTX1, OTX2, OVOL1, OVOL2, PATZ1, PAX4, PAX5, PAX7, PAX9, PBX1, PBX3, PGR, PHF8, PITX1, PKNOX1, PLAGL1, PML, POLE4, POLR2A, POLR3G, POU2F1, POU2F3, POU3F1, POU3F2, POU3F3, POU5F1, POU6F1, POU6F2, PPARA, PPARG, PRDM1, PRRX2, PURA, RAD21, RARA, RARB, RARG, RBBP5, RCOR1, REL, RELA, RELB, REST, RFX1, RFX2, RFX3, RFX4, RFX5, RORB, RORC, RUNX1, RUNX2, RXRA, RXRB, RXRG, SALL2, SALL4, SAP30, SATB1, SCRT1, SF1, SHOX2, SIN3A, SIX1, SIX2, SIX3, SIX4, SIX6, SMAD1, SMAD5, SMARCA4, SMARCB1, SMARCC2, SOX10, SOX11, SOX12, SOX13, SOX14, SOX2, SOX21, SOX3, SOX30, SOX4, SOX5, SOX6, SOX8, SOX9, SP1, SP2, SP3, SP4, SPI1, SPIB, SPR, SREBF1, SREBF2, SRF, SRY, STAT1, STAT2, STAT3, STAT6, SUPT20H, SUZ12, TAF1, TAF7, TBL1XR1, TBP, TBX1, TBX15, TBX19, TBX2, TBX20, TBX4, TBX5, TBX6, TCEAL2, TCEAL6, TCF12, TCF21, TCF24, TCF4, TCF7, TCF7L1, TCF7L2, TCFL5, TEAD1, TEAD3, TEAD4, TFAP2A, TFAP2B, TFAP4, TFDP1, TFE3, TFF3, TGIF2LX, TGIF2LY, THAP1, THAP11, THRB, TLX1, TLX2, TP53, TP73, TPI1, TRAF4, TRIM28, UBTF, USF2, VAX1, VDR, VSX2, WRNIP1, WT1, XBP1, XRCC4, YBX1, YY1, YY2, ZBTB17, ZBTB49, ZBTB7A, ZBTB7B, ZC3H11A, ZEB1, ZFHX2, ZFP64, ZFX, ZFY, ZMIZ1, ZNF121, ZNF143, ZNF148, ZNF189, ZNF200, ZNF235, ZNF263, ZNF281, ZNF319, ZNF354C, ZNF384, ZNF426, ZNF444, ZNF467, ZNF497, ZNF502, ZNF503, ZNF528, ZNF560, ZNF562, ZNF570, ZNF582, ZNF596, ZNF597, ZNF622, ZNF641, ZNF683, ZNF695, ZNF711, ZNF740, ZNF75A, ZNF76, ZNF776, ZNF84, ZNF844, ZNF85, ZNF891, ZSCAN4
Column: ADVS-10-2206852-s007.xlsx-NC_TFs-TF
Caption: Supplemental Table 5  Click here for additional data file

Genes (476): AKR1A1, ALX1, ALX3, AR, ARID3A, ARID5B, ARNT, ASCL1, ASCL2, ATF2, ATF3, ATF4, ATF5, ATF6, ATF6B, BACH1, BACH2, BARHL2, BATF, BATF3, BBX, BCL3, BCLAF1, BDP1, BMAL2, BRCA1, BRF1, BRF2, CBX7, CD59, CDX1, CEBPB, CEBPD, CEBPG, CEBPZ, CHD2, CLOCK, CNOT3, CREB1, CREB3, CREB3L1, CREB3L4, CREM, CRX, CTCF, CTCFL, CUX1, DBP, DBX1, DDIT3, DLX5, DLX6, DMBX1, DMRT1, DMRT3, DPRX, E2F1, E2F2, E2F3, E2F4, E2F6, EGR1, EGR2, EGR3, EGR4, EIF5A2, ELF1, ELF2, ELF5, ELK1, ELK4, EMX1, EMX2, EN1, EN2, EP300, ERG, ESRRA, ESRRB, ESRRG, ESX1, ETS2, ETV6, ETV7, EVX1, EVX2, EZH2, FEZ1, FIGLA, FOS, FOSB, FOXA1, FOXA3, FOXC1, FOXD4, FOXD4L5, FOXF1, FOXG1, FOXI1, FOXJ1, FOXJ2, FOXM1, FOXN3, FOXO1, FOXO3, FOXP1, FOXP4, FOXR1, GABPA, GABPB1, GATA1, GATA2, GATA3, GATA4, GATA5, GATA6, GBX1, GBX2, GLI1, GLI2, GLIS1, GLIS3, GTF2A1, GTF2F1, GTF2I, HCFC1, HDAC1, HDAC2, HDAC6, HES2, HESX1, HIF1A, HINFP, HIVEP2, HLF, HMGA1, HMGB3, HMGN3, HNF1B, HNF4A, HOXA10, HOXA11, HOXA13, HOXA3, HOXA4, HOXA5, HOXA6, HOXA7, HOXB13, HOXB3, HOXB4, HOXB5, HOXB6, HOXB7, HOXB8, HOXB9, HOXC10, HOXC11, HOXC4, HOXC5, HOXC6, HOXC8, HOXC9, HOXD10, HOXD11, HOXD13, HOXD3, HOXD4, HOXD9, HSF1, HSF2, IKZF1, IRF1, IRF2, IRF3, IRF4, IRF5, IRF6, IRF7, IRF8, IRF9, ISL1, ISL2, JUN, JUNB, JUND, KDM4E, KDM5A, KDM5B, KLF1, KLF10, KLF15, KLF16, KLF2, KLF3, KLF4, KLF7, KLF8, KLF9, LHX1, LHX4, LHX9, LMO2, LMX1B, LUZP2, MAF, MAFA, MAFB, MAFF, MAFG, MAX, MAZ, MECP2, MEF2A, MEF2C, MEIS1, MEIS2, MEOX2, MESP2, MIOS, MIXL1, MNX1, MSC, MSX1, MSX2, MTHFD1, MXI1, MYB, MYBL1, MYBL2, MYC, MYOD1, MZF1, NANOG, NELFE, NEUROD1, NEUROD2, NEUROG2, NFATC1, NFATC2, NFATC4, NFE2, NFE2L2, NFIB, NFIC, NFKB1, NFKB2, NFYA, NFYB, NFYC, NHLH1, NKX1-1, NKX3-1, NKX3-2, NKX6-1, NKX6-2, NOTO, NR1H2, NR1H3, NR1H4, NR2C1, NR2C2, NR2E1, NR2F1, NR2F2, NR2F6, NR3C1, NR5A1, NR5A2, NR6A1, ONECUT1, OVOL1, OVOL2, PATZ1, PAX2, PAX3, PAX4, PAX5, PAX7, PAX8, PAX9, PBX1, PBX3, PGR, PHF8, PITX1, PITX2, PKNOX1, PKNOX2, PLAGL1, POLR2A, POLR3G, POU2F1, POU2F2, POU3F1, POU3F3, POU4F1, POU4F2, POU5F1, POU6F1, PPARA, PPARD, PRDM1, PROX2, PSMD12, PURA, RAD21, RARB, RARG, RAX, RBBP5, RCOR1, REL, RELA, RELB, REST, RFX1, RFX2, RFX3, RFX4, RFX5, RORA, RORC, RREB1, RUNX1, RUNX2, RUNX3, RXRA, RXRB, RXRG, SALL2, SAP30, SATB1, SCRT1, SETDB1, SHOX2, SIN3A, SIX2, SIX4, SMAD1, SMAD3, SMAD4, SMAD9, SMARCA4, SMARCB1, SMARCC2, SMC3, SNAI2, SNAI3, SOX11, SOX17, SOX18, SOX2, SOX21, SOX3, SOX30, SOX4, SOX5, SOX6, SOX7, SOX9, SP1, SP2, SP3, SP4, SP5, SP8, SP9, SPI1, SPIB, SPR, SREBF1, SREBF2, SRF, STAT1, STAT2, STAT5A, STAT6, SUPT20H, SUZ12, TAF1, TAF7, TBL1XR1, TBP, TBR1, TBX1, TBX15, TBX19, TBX20, TBX21, TBX4, TBX5, TCEAL6, TCF12, TCF21, TCF3, TCF4, TCF7L1, TCF7L2, TCFL5, TEAD1, TEAD2, TEAD3, TEAD4, TFAP2A, TFAP2C, TFAP2D, TFAP4, TFF3, TGIF1, TGIF2LY, THAP1, THAP11, THRA, THRB, TLX2, TP73, TPI1, TRIM28, TRPS1, TWIST2, UBTF, USF2, VAX1, VEZF1, VSX1, VSX2, WRNIP1, WT1, XBP1, XRCC4, YBX1, YY1, YY2, ZBTB14, ZBTB17, ZEB1, ZFHX2, ZFHX3, ZFP37, ZFP64, ZFX, ZFY, ZIC1, ZIC3, ZIC4, ZMIZ1, ZNF143, ZNF146, ZNF230, ZNF263, ZNF274, ZNF281, ZNF35, ZNF354C, ZNF358, ZNF429, ZNF430, ZNF436, ZNF467, ZNF502, ZNF560, ZNF579, ZNF623, ZNF682, ZNF729, ZNF740, ZNF76, ZNF774, ZNF814, ZNF836, ZRSR2, ZSCAN12, ZSCAN4, ZXDB, ZXDC
Column: ADVS-10-2206852-s007.xlsx-ClassI_TFs-TF
Caption: Supplemental Table 5  Click here for additional data file

Genes (516): AEBP2, AR, ARGFX, ARID3A, ASCL1, ASCL2, ATF1, ATF2, ATF3, ATF4, ATF5, ATF6, ATF6B, ATF7, ATOH7, ATOH8, BACH1, BACH2, BARHL2, BARX1, BARX2, BATF, BATF3, BBX, BCL11A, BCL3, BCL6, BCLAF1, BDP1, BMAL1, BNC1, BRCA1, BRF1, BRF2, CCNT2, CDX1, CEBPA, CEBPB, CEBPD, CEBPG, CEBPZ, CLOCK, CPEB1, CREB1, CREB3, CREB3L1, CREB3L2, CREM, CRX, CTCF, CTCFL, CUX1, CUX2, DBX1, DDIT3, DLX3, DLX4, DLX5, DLX6, DMRT1, DMRT2, E2F1, E2F2, E2F4, E2F6, E2F7, E2F8, EBF3, EGR1, EGR2, EGR3, EGR4, EIF5A2, ELF1, ELF2, ELF4, ELK1, ELK3, ELK4, EMX1, EMX2, EN1, EN2, EOMES, EP300, ERG, ESR2, ESRRA, ESX1, ETS1, ETS2, ETV2, ETV4, ETV6, ETV7, EVX2, EZH2, FEZF1, FIGLA, FLI1, FOS, FOSB, FOSL1, FOSL2, FOXA2, FOXA3, FOXD3, FOXD4, FOXF1, FOXF2, FOXG1, FOXJ3, FOXL1, FOXL2, FOXM1, FOXN3, FOXO1, FOXO3, FOXO4, FOXO6, FOXP1, FOXP2, FOXP4, FOXQ1, GABPA, GABPB1, GATA1, GATA2, GATA3, GATA4, GATA5, GATA6, GBX1, GCM1, GCM2, GFI1, GFI1B, GLI3, GLIS3, GSC, GTF2B, GTF2F1, GTF2IRD1, GTF3C2, HCFC1, HDAC1, HDAC2, HDAC6, HES2, HES5, HESX1, HEYL, HIF3A, HINFP, HIRIP3, HNF4A, HOXA1, HOXA11, HOXA2, HOXA3, HOXA4, HOXA5, HOXB13, HOXB2, HOXB5, HOXB6, HOXB7, HOXB8, HOXB9, HOXC10, HOXC11, HOXC13, HOXC4, HOXC5, HOXC6, HOXC8, HOXC9, HOXD1, HOXD10, HOXD11, HOXD13, HOXD3, HOXD4, HOXD8, HOXD9, HSF1, HSF2, IKZF1, IKZF2, IRF1, IRF2, IRF3, IRF4, IRF5, IRF6, IRF7, IRF8, IRF9, ISL1, JDP2, JUN, JUNB, JUND, KAT2A, KDM4E, KDM5A, KDM5B, KLF1, KLF10, KLF11, KLF15, KLF16, KLF2, KLF3, KLF4, KLF5, KLF6, KLF7, KLF8, KLF9, LBX2, LEF1, LHX1, LHX2, LHX6, LHX8, LHX9, LMX1A, LYL1, MAFA, MAFF, MAFG, MAFK, MAX, MAZ, MECOM, MECP2, MEF2C, MEIS1, MEIS3, MEOX1, MEOX2, MESP1, MIXL1, MLX, MLXIP, MLXIPL, MSC, MSX1, MTA3, MTF1, MXD3, MXD4, MXI1, MYBL1, MYC, MYCN, MYF6, MYOD1, MZF1, NANOG, NELFE, NEUROD1, NF1, NFATC1, NFATC2, NFE2, NFE2L2, NFE2L3, NFIA, NFIB, NFIC, NFKB1, NFKB2, NFYA, NFYB, NFYC, NKX2-4, NKX2-8, NKX3-2, NR1D1, NR1H2, NR1H3, NR1H4, NR2C1, NR2C2, NR2E1, NR2E3, NR2F1, NR2F2, NR2F6, NR3C1, OLIG1, ONECUT1, ONECUT2, OSR2, OTP, OTX1, OVOL1, OVOL2, PATZ1, PAX2, PAX3, PAX5, PAX6, PAX8, PBX1, PBX2, PBX3, PDX1, PHF8, PHLDA2, PHOX2A, PHOX2B, PITX1, PITX2, PITX3, PKNOX1, PML, POLE4, POLR2A, POLR3G, POU2F1, POU2F2, POU3F1, POU5F1, POU6F1, PPARA, PPARD, PPARG, PRDM1, PRRX2, PSMD12, RAD21, RARA, RARB, RARG, RAX, RBBP5, RCOR1, REL, RELA, RELB, REST, RFX2, RFX3, RFX4, RFX5, RFX7, RORA, RREB1, RUNX2, RUNX3, RXRA, RXRB, RXRG, SALL2, SCRT1, SETDB1, SHOX2, SIM2, SIN3A, SIRT6, SIX1, SIX2, SIX3, SIX4, SIX6, SKOR1, SMAD3, SMAD9, SMARCA4, SMARCC2, SMC3, SNAI1, SNAI3, SOX1, SOX10, SOX12, SOX15, SOX17, SOX18, SOX2, SOX3, SOX30, SOX4, SOX6, SOX7, SOX9, SP1, SP2, SP3, SP4, SP5, SP6, SPI1, SPIB, SREBF1, SREBF2, SRF, SRY, STAT1, STAT2, STAT3, STAT5A, STAT6, STAU2, SUPT20H, SUZ12, TAF1, TAF7, TAL1, TBP, TBPL1, TBR1, TBX1, TBX15, TBX18, TBX20, TBX21, TBX22, TBX6, TCF12, TCF21, TCF3, TCF4, TCF7, TCF7L1, TCF7L2, TCFL5, TEAD4, TFAP2A, TFAP2B, TFAP2C, TFAP4, TFCP2, TFDP1, TFF3, TGIF1, TGIF2, TGIF2LX, TGIF2LY, THAP1, THAP11, THRA, TLX2, TP53, TP73, TRIM28, TWIST2, UBTF, USF2, VAX1, VENTX, VSX1, VSX2, WRNIP1, WT1, XBP1, XRCC4, YBX1, YY1, YY2, ZBTB11, ZBTB14, ZBTB17, ZBTB7A, ZBTB7B, ZEB1, ZFHX2, ZFP42, ZFP64, ZFY, ZIC1, ZIC3, ZIC4, ZIC5, ZMIZ1, ZNF112, ZNF133, ZNF143, ZNF148, ZNF16, ZNF180, ZNF189, ZNF208, ZNF234, ZNF239, ZNF263, ZNF266, ZNF274, ZNF281, ZNF335, ZNF354C, ZNF384, ZNF407, ZNF426, ZNF436, ZNF471, ZNF502, ZNF503, ZNF540, ZNF544, ZNF572, ZNF580, ZNF582, ZNF672, ZNF676, ZNF682, ZNF684, ZNF691, ZNF76, ZNF789, ZNF831, ZNF91, ZXDB
Column: ADVS-10-2206852-s007.xlsx-ClassII_TFs-TF
Caption: Supplemental Table 5  Click here for additional data file

Genes (476): ALX1, ALX3, AR, ARID3A, ARNT, ARNT2, ARX, ASCL2, ATF3, ATF5, ATF6, BACH1, BACH2, BARX2, BATF3, BCL11A, BCL11B, BCL3, BCLAF1, BDP1, BHLHE22, BHLHE40, BRCA1, BRF1, BRF2, CARF, CDX1, CEBPA, CEBPB, CEBPD, CEBPG, CHD1, CHD2, CLOCK, CPTP, CREB1, CREB3L1, CREB3L2, CREB5, CREM, CTCF, CTCFL, CUX1, DBX2, DDIT3, DLX1, DLX2, DLX6, DMBX1, DMRT1, DMRTA2, E2F1, E2F2, E2F3, E2F4, E2F6, E2F7, E2F8, E4F1, EGR1, EGR2, EGR3, ELF5, ELK1, ELK4, EMX1, EN1, EN2, EOMES, EP300, ERG, ESR1, ESR2, ESRRA, ESRRB, ETS1, ETS2, ETV1, ETV4, ETV6, EXOSC3, EZH2, FLI1, FOS, FOSB, FOSL1, FOSL2, FOXA1, FOXA3, FOXC1, FOXD1, FOXD2, FOXD3, FOXD4L1, FOXD4L5, FOXD4L6, FOXF1, FOXG1, FOXJ3, FOXK1, FOXL2, FOXM1, FOXN2, FOXN3, FOXO1, FOXO3, FOXP1, FOXP2, FOXQ1, FOXS1, GABPA, GABPB1, GATA2, GATA3, GATA4, GATA5, GATA6, GBX1, GCM2, GLI2, GLI3, GLIS1, GLIS2, GLIS3, GMEB1, GPAM, GTF2F1, GTF2IRD1, HCFC1, HDAC2, HESX1, HEY1, HEYL, HIC1, HIC2, HIF1A, HIVEP1, HMGA1, HMGA2, HMGB1, HMGB3, HMGB4, HNF1B, HNF4A, HNF4G, HOXA10, HOXA3, HOXA4, HOXA5, HOXA6, HOXB4, HOXB5, HOXB6, HOXB7, HOXB8, HOXB9, HOXC10, HOXC11, HOXC4, HOXC5, HOXC6, HOXC8, HOXC9, HOXD13, HOXD3, HOXD9, HSF2, IKZF1, IRF1, IRF2, IRF3, IRF4, IRF5, IRF7, IRF8, ISL1, JUN, JUNB, JUND, KAT2A, KDM2B, KDM5A, KDM5B, KLF1, KLF10, KLF11, KLF12, KLF16, KLF17, KLF3, KLF4, KLF5, KLF6, KLF7, KLF8, KLF9, LHX1, LHX2, LHX6, LHX8, LHX9, LIN28A, LIN28B, LMX1A, MAF, MAFA, MAFB, MAFF, MAFG, MAX, MAZ, MECP2, MEF2A, MEF2C, MEIS1, MEIS2, MEIS3, MESP2, MNT, MSC, MSX1, MSX2, MTA3, MTHFD1, MXI1, MYB, MYBL1, MYBL2, MYC, MYLK, MYOD1, MYOG, MZF1, NANOG, NELFE, NEUROD1, NEUROG2, NF1, NFATC3, NFE2L1, NFE2L2, NFIC, NFIL3, NFKB1, NFYA, NFYB, NKX1-1, NKX2-1, NKX2-8, NKX3-2, NR1D2, NR1H2, NR1H3, NR1H4, NR1I2, NR1I3, NR2C1, NR2C2, NR2E1, NR2F1, NR2F2, NR2F6, NR3C1, NR5A1, ONECUT1, ONECUT2, OSR1, OSR2, OTX2, OVOL1, PATZ1, PAX2, PAX3, PAX5, PAX6, PAX7, PAX8, PBX1, PBX3, PHF8, PHLDA2, PKNOX1, PKNOX2, PLAGL2, POLE3, POLR2A, POLR3G, POU2F1, POU2F2, POU2F3, POU3F1, POU3F2, POU4F2, POU5F1, POU6F2, PPARA, PPARD, PPARG, PRDM1, PRDM15, PRDM16, PRRX2, PSMD12, RAD21, RARA, RARB, RARG, RBBP5, RBBP9, RBPJL, RCOR1, REL, RELA, REST, RFX1, RFX2, RFX3, RFX4, RFX5, RFX7, RORA, RORC, RREB1, RUNX2, RUNX3, RXRA, RXRB, SALL4, SCRT1, SETDB1, SHOX2, SIN3A, SIRT6, SIX1, SIX2, SIX6, SMAD5, SMARCA4, SMARCC2, SMC3, SNAI3, SOHLH2, SOX1, SOX10, SOX11, SOX12, SOX13, SOX15, SOX17, SOX18, SOX2, SOX21, SOX3, SOX4, SOX5, SOX6, SOX8, SOX9, SP1, SP2, SP3, SP4, SP6, SP8, SREBF1, SREBF2, SRF, STAT1, STAT2, STAT3, STAT5B, STAT6, SUPT20H, SUZ12, TAF1, TAF7, TAL1, TBL1XR1, TBP, TBR1, TBX1, TBX15, TBX18, TBX19, TBX2, TBX21, TBX6, TCF12, TCF24, TCF3, TCF4, TCF7, TCF7L1, TCF7L2, TEAD1, TEAD2, TEAD3, TEAD4, TFAP2A, TFDP1, TFDP2, TGIF2LY, THAP1, THAP11, THRB, TP63, TP73, TWIST1, TWIST2, UBTF, USF1, USF2, VDR, VENTX, WT1, XBP1, XRCC4, YBX1, YY1, YY2, ZBTB17, ZBTB7B, ZEB1, ZFHX2, ZFX, ZFY, ZIC4, ZNF143, ZNF217, ZNF225, ZNF250, ZNF257, ZNF263, ZNF273, ZNF274, ZNF285, ZNF30, ZNF317, ZNF324, ZNF35, ZNF354A, ZNF362, ZNF383, ZNF384, ZNF398, ZNF404, ZNF418, ZNF429, ZNF431, ZNF444, ZNF467, ZNF502, ZNF559, ZNF579, ZNF584, ZNF589, ZNF641, ZNF680, ZNF71, ZNF711, ZNF713, ZNF740, ZNF76, ZNF765, ZNF770, ZNF8, ZNF831, ZNF84, ZNF845, ZNF846, ZNF99, ZSCAN4, ZSCAN9, ZXDB, ZXDC, ZZZ3
Column: ADVS-10-2206852-s007.xlsx-ClassIII_TFs-TF
Caption: Supplemental Table 5  Click here for additional data file

Genes (468): AHR, ALX1, AR, ARID3A, ATF2, ATF3, ATF4, ATF6B, ATOH8, BACH1, BACH2, BARHL2, BARX2, BCL11A, BCL3, BCLAF1, BDP1, BPTF, BRCA1, BRF1, BRF2, BSX, CBFB, CDX1, CEBPA, CEBPB, CEBPD, CEBPG, CEBPZ, CHD1, CHD2, CREB1, CREB3, CREB3L1, CREB3L2, CREB3L4, CREBL2, CREBZF, CRX, CTCF, CTCFL, CUX1, DBP, DLX4, DMBX1, DMRT1, DMRT3, DMRTA2, DUXA, E2F1, E2F3, E2F4, E2F6, E4F1, EBF1, EGR1, EGR2, EGR3, ELF1, ELF2, ELF3, ELF4, ELF5, ELK1, ELK3, ELK4, EMX1, EMX2, EN1, EN2, ENO1, EOMES, EP300, ERG, ESR1, ESRRA, ESX1, ETS1, ETS2, ETV2, ETV5, ETV6, ETV7, EVX1, EVX2, EZH2, FEZF1, FHL2, FOS, FOSB, FOSL1, FOSL2, FOXA1, FOXA2, FOXC1, FOXD2, FOXD3, FOXD4, FOXD4L1, FOXD4L5, FOXG1, FOXK2, FOXM1, FOXN3, FOXO1, FOXO3, FOXP1, FOXP2, FOXP3, FOXP4, GABPA, GABPB1, GATA1, GATA2, GATA3, GATA4, GATA6, GBX1, GLI1, GLI2, GLIS1, GLIS2, GTF2B, GTF2F1, HAND1, HBP1, HCFC1, HDAC2, HDAC6, HES4, HES7, HESX1, HEY2, HIC1, HIVEP1, HLF, HMGB1, HMGB4, HNF4A, HNF4G, HOXA10, HOXA11, HOXA3, HOXB13, HOXB2, HOXB3, HOXB5, HOXB6, HOXB7, HOXB8, HOXB9, HOXC10, HOXC11, HOXC4, HOXC5, HOXC6, HOXC8, HOXC9, HOXD10, HOXD13, HOXD3, HOXD8, HOXD9, HSF1, HSF2, ID4, IKZF1, ILF2, ING3, ING4, INSM1, IRF1, IRF2, IRF3, IRF5, IRF6, IRF7, IRF8, IRF9, IRX2, IRX5, JUN, JUNB, JUND, KDM4B, KDM4C, KDM5A, KDM5B, KLF1, KLF11, KLF16, KLF17, KLF2, KLF3, KLF5, KLF6, KLF8, KLF9, LEF1, LHX1, LHX2, LHX6, LMX1B, MAF, MAFA, MAFB, MAFF, MAFG, MAX, MAZ, MECOM, MEF2A, MEIS1, MEIS2, MSX1, MTF1, MXD3, MXI1, MYBL1, MYBL2, MYCL, MYCN, MYEF2, MYOG, MZF1, NANOG, NELFE, NEUROD1, NEUROD2, NEUROG2, NFATC1, NFATC2, NFATC3, NFE2L1, NFE2L2, NFE2L3, NFIA, NFIC, NFIL3, NFKB1, NFKB2, NFYA, NFYB, NFYC, NKX2-1, NKX2-5, NKX2-8, NKX3-2, NR1D1, NR1H2, NR1H3, NR1I2, NR2C1, NR2C2, NR2E1, NR2E3, NR2F1, NR2F6, NR3C1, NR5A1, NR5A2, NR6A1, NRF1, NRL, NXPH3, ONECUT1, ONECUT2, OTP, OTX2, OVOL1, OVOL2, PATZ1, PAX2, PAX3, PAX6, PAX7, PAX8, PAX9, PBX1, PBX2, PBX3, PDLIM5, PHF8, PHOX2B, PITX1, PITX2, POLR2A, POLR3A, POLR3G, POU2AF1, POU2F1, POU2F3, POU3F1, POU3F2, POU3F3, POU5F1, POU6F2, PPARD, PPARG, PRDM1, PRDM16, PROX1, PRRX1, PRRX2, RAD21, RARA, RARB, RARG, RAX, RB1, RBBP5, RCOR1, REL, RELA, RELB, REST, RFX2, RFX3, RFX4, RFX5, RFXAP, RORC, RREB1, RUNX1, RUNX2, RUNX3, RXRA, RXRB, SALL2, SALL3, SAP30, SETDB1, SHOX2, SIN3A, SIRT6, SIX1, SMAD9, SMARCA4, SMARCC2, SNAI1, SOX1, SOX10, SOX15, SOX17, SOX18, SOX2, SOX30, SOX4, SOX6, SOX8, SOX9, SP1, SP3, SP4, SP6, SREBF1, SREBF2, SRF, STAT1, STAT2, STAT3, SUPT20H, SUZ12, TAF1, TAF7, TAL1, TBP, TBR1, TBX1, TBX15, TBX18, TBX2, TBX3, TBX5, TBX6, TCF12, TCF24, TCF3, TCF4, TCF7, TCF7L2, TEAD1, TEAD3, TEAD4, TEF, TFAP2A, TFAP2C, TFAP4, TFDP1, TFE3, TFEB, TFF3, TGIF2LY, THAP11, THRB, TLX2, TP53, TP73, TRIM21, TRPS1, UBTF, USF1, USF2, VAX1, VDR, VSX1, WT1, XBP1, XRCC4, YBX1, YY1, YY2, ZBTB14, ZBTB17, ZBTB25, ZBTB7A, ZBTB7B, ZEB1, ZFHX3, ZFP62, ZFP90, ZFX, ZFY, ZIC2, ZIC3, ZMAT4, ZMIZ1, ZNF100, ZNF121, ZNF143, ZNF16, ZNF180, ZNF189, ZNF208, ZNF217, ZNF219, ZNF222, ZNF251, ZNF263, ZNF267, ZNF274, ZNF300, ZNF319, ZNF343, ZNF384, ZNF397, ZNF41, ZNF426, ZNF429, ZNF433, ZNF444, ZNF467, ZNF502, ZNF513, ZNF546, ZNF554, ZNF586, ZNF607, ZNF691, ZNF718, ZNF76, ZNF787, ZNF84, ZNF845, ZSCAN16, ZSCAN31, ZSCAN4, ZXDB
Column: ADVS-10-2206852-s007.xlsx-ClassIV_TFs-TF
Caption: Supplemental Table 5  Click here for additional data file

Genes (429): ACE2, ACKR1, ACKR2, ACKR3, ACVR2A, ADCYAP1, ADGRG5, ADGRV1, ADIPOQ, ADM, ADORA1, ADORA2A, ADORA2B, ADRB2, AGRP, ALOX5, ANXA1, APELA, APLNR, APP, ASGR2, AVP, AXL, BDNF, BMP10, BMP7, BMP8B, BTC, BTLA, C3, C5AR1, CADM1, CADM3, CALCA, CALCB, CALCR, CCK, CCL1, CCL11, CCL19, CCL2, CCL22, CCL24, CCL25, CCL4, CCL5, CCL8, CCN6, CCR1, CCR2, CCR3, CCR5, CCR6, CCR7, CCRL2, CD160, CD226, CD27, CD28, CD40, CD40LG, CD44, CD46, CD48, CD55, CD6, CD70, CD72, CD74, CD80, CD8A, CD96, CDH1, CEACAM1, CEACAM5, CER1, CGA, CMKLR1, CMKLR2, CNR2, COL10A1, COL11A1, COL11A2, COL12A1, COL13A1, COL14A1, COL15A1, COL16A1, COL17A1, COL18A1, COL19A1, COL1A1, COL1A2, COL20A1, COL22A1, COL24A1, COL26A1, COL27A1, COL28A1, COL2A1, COL3A1, COL4A1, COL4A2, COL4A3, COL4A4, COL4A5, COL4A6, COL5A1, COL5A2, COL5A3, COL6A1, COL6A2, COL6A3, COL6A5, COL6A6, COL7A1, COL8A1, COL8A2, COL9A1, COL9A2, COL9A3, COPA, CORT, CRH, CRHR2, CRTAM, CSF1, CSF1R, CSF2, CSF3, CSPG4, CTLA4, CX3CR1, CXADR, CXCL1, CXCL11, CXCL12, CXCL13, CXCL17, CXCL2, CXCL3, CXCL5, CXCR1, CXCR2, CXCR3, CXCR6, DLK1, DLL1, DLL3, DLL4, DPP4, DSC2, DSG2, EDA, EDN2, EFNA1, EFNA2, EFNA3, EFNA4, EFNA5, EFNB2, EGFR, EPHA1, EPHA2, EPHA3, EPHA4, EPHA8, EPHB1, EPHB2, EPHB3, EPHB4, EPHB6, ERBB3, ERBB4, EREG, ESAM, F10, F11R, F2, FAM3C, FBN1, FFAR2, FGF1, FGF17, FGF18, FGF3, FGF4, FGF5, FGF6, FGF7, FGFR1, FGFR2, FGFR3, FGFR4, FLT1, FLT4, FN1, FPR2, FPR3, FSHB, FZD6, FZD7, GAL, GALR1, GALR2, GALR3, GAST, GCG, GDF11, GDF9, GFRAL, GHRH, GHRHR, GHSR, GIP, GLP2R, GLRA2, GNRH1, GP1BA, GPHA2, GPR19, GPR25, GPR75, GRIN2A, GRIN2B, GRIN2D, GRN, GUCY2C, HGF, ICAM1, ICAM2, ICAM4, IFNA1, IFNA14, IFNA16, IFNA2, IFNA4, IFNA5, IFNA6, IFNA7, IFNB1, IFNE, IFNG, IFNK, IFNL2, IFNL3, IGF1, IGF2, IGFL3, IL13, IL15, IL16, IL1B, IL4, INHA, INHBC, INHBE, JAG1, JAM2, JAM3, KDR, KISS1, KLRB1, KLRG2, KNG1, L1CAM, LAIR1, LAMA3, LAMC1, LAMP1, LEFTY1, LEFTY2, LEP, LGALS9, LGR4, LGR5, LHB, LRP1, LRP5, LTBR, MADCAM1, MDK, MERTK, MET, MMP2, MSTN, MTNR1B, NAMPT, NCAM1, NECTIN1, NECTIN2, NGF, NGFR, NMS, NMU, NOTCH1, NOTCH2, NOTCH3, NOTCH4, NPFFR1, NPPA, NPPB, NPR1, NRG2, NRG3, NRP2, NRTN, NTF3, NTRK1, NTSR1, OMD, OXT, PDCD1, PDGFA, PDGFB, PDGFRA, PDGFRB, PECAM1, PENK, PF4, PLA2G2A, PLAUR, PLD2, PLG, PLXNB1, PLXNB2, PLXNC1, PMCH, PODXL, POMC, PPBP, PPY, PRL, PRLHR, PROK1, PROKR1, PROKR2, PROS1, PSPN, PTGER3, PTGIR, PTH, PTHLH, PTN, PTPRC, PVR, PYY, QRFP, RLN1, RLN3, ROS1, RSPO1, RSPO2, RSPO3, RSPO4, RXFP2, RXFP3, RXFP4, RYK, SAA1, SCGB3A1, SCT, SELE, SELL, SELP, SEMA3E, SEMA4A, SEMA5A, SEMA7A, SIRPA, SPP1, SSTR1, SSTR4, TBXA2R, TEK, TFF1, TFRC, TG, TGFB1, TGFB2, TGFB3, THBS1, THPO, THY1, TIGIT, TIMP1, TNC, TNFRSF10B, TNFRSF11B, TNFRSF13B, TNFRSF13C, TNFRSF17, TNFRSF1A, TNFRSF1B, TNFRSF8, TNFSF10, TNFSF11, TNFSF12, TNFSF13, TNFSF14, TNFSF15, TNFSF18, TNFSF4, TNFSF9, TRH, TSHB, TTR, TYRO3, UCN, UTS2, UTS2B, VCAM1, VEGFA, VEGFD, VGF, VIP, VTN, VWF, WNT1, WNT2, WNT2B, WNT3, WNT3A, WNT4, WNT5A, WNT7A, WNT7B, XCL1, XCR1
Column: ADVS-10-2206852-s005.xlsx-NC_significant_means-gene_a
Caption: Supplemental Table 4  Click here for additional data file

Genes (401): ACKR1, ACKR3, ACKR4, ACVR2B, ADCYAP1R1, ADGRE5, ADGRG5, ADGRV1, ADIPOQ, ADM, ADM2, ADRB2, AGER, AIMP1, ALB, ALCAM, ALK, ALOX5AP, AMH, ANGPT1, ANGPT4, ANTXR1, APLN, APLNR, APP, AREG, ARF1, ASGR1, AVPR1A, AVPR1B, AVPR2, AXL, BDKRB1, BDNF, BMP10, BMP15, BMP2, BMP3, BMP4, BMP5, BMP6, BMP7, BMP8A, BMPR1A, BTC, C3AR1, CADM1, CADM3, CADM4, CALCR, CAMP, CCKAR, CCKBR, CCL11, CCL17, CCL19, CCL2, CCL20, CCL26, CCL4, CCL5, CCL8, CCR1, CCR2, CCR3, CCR5, CCR8, CD177, CD22, CD226, CD244, CD274, CD34, CD36, CD38, CD40LG, CD44, CD47, CD70, CD80, CD83, CD86, CD96, CEACAM1, CEACAM5, CELSR2, CELSR3, CLEC2D, CNR2, CNTF, COLEC12, COPA, CR2, CRHR2, CRIPTO, CSF1, CSF1R, CSF3, CSF3R, CX3CL1, CXCL12, CXCL16, CXCL5, CXCL9, CXCR1, CXCR2, CXCR3, CXCR4, CXCR5, DAG1, DLK1, DLL3, DLL4, DPP4, DSC3, DSG2, EDA2R, EDAR, EDNRA, EFNA3, EFNA4, EFNA5, EFNB1, EFNB2, EFNB3, EGF, EGFR, ENHO, ENTPD1, EPGN, EPHA1, EPHA2, EPHA3, EPHA4, EPHA5, EPHA6, EPHA7, EPHA8, EPHB1, EPHB2, EPHB3, EPHB4, ERBB3, ERBB4, ERFE, ESAM, F11R, FAM3B, FAM3C, FAS, FGF23, FGF3, FGF5, FGF7, FGF8, FGF9, FGFR1, FGFR2, FGFR3, FGFR4, FLT1, FLT4, FPR1, FPR2, FPR3, FSHR, FZD1, FZD10, FZD2, FZD3, FZD4, FZD5, FZD8, GAL, GALP, GALR1, GAS6, GCG, GCGR, GDF1, GDF10, GDF11, GDF15, GDF2, GDF3, GDF5, GDF6, GDF7, GHRHR, GHRL, GHSR, GLG1, GNRHR, GPHA2, GPI, GPR151, GPR35, GPRC5B, GPRC5D, GRIN2B, GRIN2C, GRN, GUCA2A, GUCA2B, HAVCR2, HBEGF, HEBP1, HGF, ICOS, IDE, IFNL3, IGF1R, IGF2R, IGFLR1, IL10, IL13RA2, IL15, IL15RA, IL16, IL17A, IL17F, IL18, IL19, IL1A, IL1B, IL1RN, IL2, IL20, IL21, IL22, IL24, IL33, IL34, IL38, IL5, INHBA, INHBB, INHBC, INHBE, INSL5, ITGAL, JAG1, JAG2, JAM3, KDR, KIR3DL1, KISS1R, KL, KLRG1, L1CAM, LDLR, LEAP2, LEPR, LGR4, LGR6, LHCGR, LIF, LILRB4, LRP1, LTBR, MARCO, MC1R, MC2R, MC3R, MC4R, MC5R, MCHR1, MET, MPL, MRC1, MRC2, MRGPRX1, MRGPRX2, MSTN, NAMPT, NCAM1, NECTIN1, NECTIN2, NECTIN3, NECTIN4, NGFR, NMUR1, NMUR2, NODAL, NOTCH1, NOTCH2, NOTCH3, NOTCH4, NPPB, NPPC, NPR1, NPVF, NPY1R, NPY2R, NPY5R, NRG4, NTF3, NTRK1, NTRK2, NTRK3, NTS, OSM, OXTR, P2RY6, PDCD1LG2, PDGFC, PDGFD, PDGFRA, PDGFRB, PGF, PLAUR, PLXNB3, PLXND1, PRLH, PRLHR, PRLR, PROK2, PROKR1, PROKR2, PTGER4, PTH1R, PTH2R, PTN, PTPRK, PTPRS, PTPRZ1, QRFPR, RARRES2, RETN, RIPK1, RLN3, RPS19, RSPO1, RSPO2, RSPO3, RSPO4, RXFP1, RXFP2, RXFP3, RYK, SCGB3A1, SCTR, SELE, SELL, SELPLG, SEMA3C, SEMA3F, SEMA4C, SEMA4D, SEMA4G, SEMA6D, SEMA7A, SIRPA, SLAMF1, SLC1A5, SLC7A1, SORL1, SORT1, SST, SSTR1, SSTR4, TGFA, TGFB1, TGFBR3, TIGIT, TMEM219, TNFRSF11A, TNFRSF12A, TNFRSF14, TNFRSF17, TNFRSF18, TNFRSF1A, TNFRSF1B, TNFRSF25, TNFRSF4, TNFRSF9, TNFSF10, TNFSF11, TNFSF13, TNFSF13B, TNFSF8, TNFSF9, TRHR, TSHR, TYRO3, UCN3, UTS2R, VEGFA, VEGFB, VEGFC, VIPR1, VIPR2, WNT11, WNT3, WNT3A, WNT4, WNT5A, WNT5B, XCL1, XPR1, YARS1
Column: ADVS-10-2206852-s005.xlsx-NC_significant_means-gene_b
Caption: Supplemental Table 4  Click here for additional data file

Genes (425): ACE2, ACKR1, ACKR2, ACKR3, ACVR2A, ADCYAP1, ADGRG5, ADGRV1, ADIPOQ, ADM, ADORA1, ADORA2A, ADORA2B, ADRB2, AGRP, ALOX5, ANXA1, APELA, APLNR, APP, ASGR2, AVP, AXL, BDNF, BMP7, BMP8B, BTC, BTLA, C3, C5AR1, CADM1, CADM3, CALCA, CALCB, CALCR, CCK, CCL1, CCL19, CCL2, CCL22, CCL24, CCL25, CCL4, CCL5, CCL7, CCL8, CCN6, CCR1, CCR2, CCR3, CCR6, CCR7, CCRL2, CD160, CD226, CD27, CD28, CD40, CD40LG, CD44, CD46, CD48, CD55, CD6, CD70, CD72, CD74, CD80, CD8A, CD96, CDH1, CEACAM1, CEACAM5, CER1, CGA, CMKLR1, CMKLR2, CNR2, COL10A1, COL11A1, COL11A2, COL12A1, COL13A1, COL14A1, COL15A1, COL16A1, COL17A1, COL18A1, COL19A1, COL1A1, COL1A2, COL20A1, COL22A1, COL24A1, COL26A1, COL27A1, COL28A1, COL2A1, COL3A1, COL4A1, COL4A2, COL4A3, COL4A4, COL4A5, COL4A6, COL5A1, COL5A2, COL5A3, COL6A1, COL6A2, COL6A3, COL6A5, COL6A6, COL7A1, COL8A1, COL8A2, COL9A1, COL9A2, COL9A3, COPA, CORT, CRH, CRHR2, CRTAM, CSF1, CSF1R, CSF2, CSF3, CSPG4, CTLA4, CX3CR1, CXADR, CXCL1, CXCL11, CXCL12, CXCL13, CXCL17, CXCL2, CXCL3, CXCL5, CXCR1, CXCR2, CXCR3, CXCR6, DLK1, DLL1, DLL3, DLL4, DPP4, DSC2, DSG2, EDA, EDN2, EFNA1, EFNA2, EFNA3, EFNA4, EFNA5, EFNB2, EGFR, EPHA1, EPHA2, EPHA3, EPHA4, EPHA8, EPHB1, EPHB2, EPHB3, EPHB4, EPHB6, ERBB3, ERBB4, EREG, ESAM, F10, F11R, F2, FAM3C, FBN1, FFAR2, FGF1, FGF10, FGF17, FGF18, FGF3, FGF4, FGF5, FGF6, FGF7, FGFR1, FGFR2, FGFR3, FGFR4, FLT1, FLT4, FN1, FPR2, FPR3, FSHB, FZD6, FZD7, GAL, GALR1, GALR2, GALR3, GAST, GCG, GDF11, GDF9, GFRAL, GHRH, GHRHR, GHSR, GIP, GLP2R, GLRA2, GNRH1, GP1BA, GPHA2, GPR19, GPR25, GPR75, GRIN2A, GRIN2B, GRIN2D, GRN, GUCY2C, HGF, ICAM1, ICAM2, ICAM4, IFNA1, IFNA14, IFNA16, IFNA2, IFNA4, IFNA5, IFNA6, IFNA7, IFNB1, IFNE, IFNG, IFNK, IFNL2, IFNL3, IGF1, IGF2, IGFL3, IL13, IL15, IL16, IL1B, IL4, INHA, INHBC, INHBE, JAG1, JAM2, JAM3, KDR, KISS1, KLRB1, KLRG2, KNG1, L1CAM, LAIR1, LAMA3, LAMC1, LAMP1, LEFTY1, LEFTY2, LEP, LGALS9, LGR4, LGR5, LHB, LRP1, LRP5, LTBR, MADCAM1, MDK, MERTK, MET, MMP2, MSTN, MTNR1B, NAMPT, NCAM1, NECTIN1, NECTIN2, NGF, NGFR, NMS, NMU, NOTCH1, NOTCH2, NOTCH3, NOTCH4, NPFFR1, NPPA, NPPB, NPR1, NPS, NRG2, NRG3, NRP2, NRTN, NTF3, NTRK1, NTSR1, OMD, OXT, PDCD1, PDGFA, PDGFB, PDGFRA, PDGFRB, PECAM1, PF4, PLA2G2A, PLAUR, PLD2, PLG, PLXNB1, PLXNB2, PLXNC1, PMCH, PODXL, POMC, PPBP, PPY, PRL, PRLHR, PROK1, PROKR1, PROKR2, PROS1, PSPN, PTGER3, PTGIR, PTH, PTHLH, PTN, PTPRC, PVR, PYY, QRFP, RLN1, RLN3, ROS1, RSPO1, RSPO2, RSPO3, RSPO4, RXFP2, RXFP4, RYK, SAA1, SCGB3A1, SCT, SELE, SELL, SELP, SEMA3E, SEMA4A, SEMA5A, SEMA7A, SIRPA, SPP1, SSTR1, TBXA2R, TEK, TFF1, TFRC, TG, TGFB1, TGFB2, TGFB3, THBS1, THPO, THY1, TIGIT, TIMP1, TNC, TNFRSF10B, TNFRSF11B, TNFRSF13B, TNFRSF13C, TNFRSF17, TNFRSF1A, TNFRSF1B, TNFRSF8, TNFSF10, TNFSF11, TNFSF12, TNFSF13, TNFSF14, TNFSF15, TNFSF18, TNFSF4, TNFSF9, TRH, TSHB, TTR, TYRO3, UCN, UTS2, UTS2B, VCAM1, VEGFA, VGF, VIP, VTN, VWF, WNT1, WNT2, WNT2B, WNT3, WNT3A, WNT4, WNT5A, WNT7A, WNT7B, XCL1, XCR1
Column: ADVS-10-2206852-s005.xlsx-ClassI_significant_means-gene_a
Caption: Supplemental Table 4  Click here for additional data file

Paper: PMC10265083 (part 1 of 2)
